Source: Rummagene, which extracts columns of genes from supplementary tables. Genes are given as human symbols even where the study used another organism, and not in the table's order.

Genes (5): CYP2B6 CYP2D6 SLCO1B1 VKORC1 XPC
Column: fgene-11-601566.nxml--Gene
Caption: assessment of WES analysis revealed 10 pharmacogenetic variants that were at PharmGKB 1A/1B levels (**Table 4**)  The identified pharmacogenetic variants at PharmGKB 1A/1B levelsSLCO1B1VKORC1CYP2D6CYP2B6XPC

Paper: PMC7831547
